Paper: PMC8389339
Source: Rummagene, which extracts columns of genes from supplementary tables. Genes are given as human symbols even where the study used another organism, and not in the table's order.

Column: bioengineering-08-00107.nxml--Gene
Caption: collagen 1 alpha 1 (COL1A1), osteopontin (OPN) and bone sialoprotein (IBSP) as target genes (**Table 2**)  Forward and reverse primer sequences for qPCRGAPDHRUNX2BMP2COL1A1OPNIBSP
Genes (6): BMP2 RUNX2 GAPDH COL1A1 IBSP SPP1
